Paper: PMC8989357
Source: Rummagene, which extracts columns of genes from supplementary tables. Genes are given as human symbols even where the study used another organism, and not in the table's order.

Column: pone.0265249.s003.xlsx-Sheet1-Unnamed_10; pone.0265249.s004.xlsx-raw_data-Unnamed_0; pone.0265249.s004.xlsx-raw_data-Time_0_1; pone.0265249.s004.xlsx-raw_data-Unnamed_12; pone.0265249.s004.xlsx-raw_data-Unnamed_19
Caption: Data corresponding to Figs 1–8.(XLSX)  Click here for additional data file
Genes (6): ATP5PF F2 F3 F5 F7 F8
